Paper: PMC12827714
Source: Rummagene, which extracts columns of genes from supplementary tables. Genes are given as human symbols even where the study used another organism, and not in the table's order.

Column: mmc2.csv--ensembl_gene_stable_id; mmc2.csv--ensembl_gene_name; mmc3.csv--ENSEMBL; mmc3.csv--SYMBOL
Genes (57): ABCA1, AKR1A1, APOE, ASH1L, CADM2, CELSR2, CETP, COG5, CPS1, CUX2, DNAH1, DOCK7, DOK7, DSG1, EBF2, EXOC4, GALNT2, GATA4, GC, GCKR, HAL, JMJD1C, MED23, MEF2A, MOGAT2, MSMO1, MTARC1, NADSYN1, NPAS2, NPHS1, NRIP1, PADI1, PDILT, PEAK1, PEX10, PLA2G3, POR, POU2F3, PPP6R2, RABGAP1, RETREG3, SDR42E1, SEC23A, SLCO1B1, SUGP1, SULT2A1, TRMT61A, UGT1A10, UGT1A5, UGT1A6, UGT1A7, UGT1A8, UGT1A9, USP3, ZNF440, ZNF680, ZPR1
